Paper: PMC4454295
Gene lists read by software from the paper's tables and supplementary files (Rummagene). Names were converted to human gene symbols, whatever the organism studied; row order is not kept.

Column: cddis2014297a.pdf-2-Gene
Genes (41): ACP1, AKR1A1, ALDOC, ANXA5, ARHGDIB, CBX3, CHMP4B, CKM, COX5A, EIF4H, GALE, HIF1A, HNRNPH3, HSD17B10, HSPB1, LASP1, LDHA, LGALS7, MDH1, MYL9, NDUFV2, NME2, PDAP1, PDCD5, PEBP1, PFDN2, PKM, PPA1, PPIA, PRDX2, PRDX5, PSMB2, PSMB4, PSMD8, SOD1, SOD2, SRSF7, TPI1, TUSC2, UBE2N, UQCRC1
